Gene lists read by software from the paper's tables and supplementary files (Rummagene). Names were converted to human gene symbols, whatever the organism studied; row order is not kept.

Genes (27): SNRNP35, ALB, REPIN1, FAM120AOS, SLC47A2, MTA3, SEMA5B, POU2AF3, HLA-DRB5, CYP19A1, AKIRIN1, EIF2AK2, C6orf132, GPC3, DTX4, UGT2B4, HVCN1, GNS, MYH14, RFX3, ALPK2, OLFM3, SPI1, ST3GAL6, TENT5C, TRPV2, SLCO2B1
Column: 13058_2024_1860_MOESM1_ESM.xlsx-Table_S8-Unnamed_3

Genes (292): ZNF780B, SP6, CLEC16A, C8A, SH3KBP1, ATG12, COL1A2, CBLB, NLRP5, DIPK1A, CDHR1, ABCA12, RBP7, RBFOX1, RGR, ADAMTS4, SAMD3, FAM124B, DRD2, ZNF530, ZNF784, PTGS1, HDX, NT5C2, SIGLEC16, ITGB7, WDSUB1, CCNC, FOXB2, MAPRE3, PNLDC1, PNN, RAB24, GALC, SPATA31F1, TMEM132A, INSR, MSC, TGS1, ALOX5AP, HHLA2, MKS1, SIRT1, NECAP2, APP, OXER1, SCARF2, PDGFA, RPL9, IL22RA1, BRCA1, NOPCHAP1, BCO1, COX7B2, DCAF8, SCARF1, PLEKHB2, MGST1, CXCL14, NALF2, TAAR1, ROBO1, UBE2A, GAB2, RRAS, COX5A, IL23R, ZNF16, SNRNP35, TREML1, CEACAM21, DNAH11, OR8D4, TMEM51, BCOR, POMGNT1, GPBAR1, S100A7, NOL3, WDR4, CNIH3, DHX32, CD96, PYURF, OR56B4, FRMD4A, SYT7, GOLM1, UNC13C, SLC26A8, HSP90AB1, PTPRD, NREP, PHIP, CHRDL1, C1orf162, SNX16, RNF111, PRKCZ, ATR, CHMP7, RGS22, MTFR2, PSMA2, PCDHGA4, MAP3K14, STK25, RABGAP1L, SEC24D, HMX2, KPRP, TP53, COL6A3, NCBP1, CES5A, VCF2, CCR10, COL4A6, CYP1A1, AVEN, RMI2, HIBCH, EIF4E, CD2, ZNF343, FHL3, KCNH7, CNFN, SPATA9, LYLDT1, PPFIA2, RGPD3, PACSIN2, ZSWIM1, PDE8B, NECAB3, TOMM40L, TSHZ2, KLC2, RAB1B, TTN, PPP2R2C, OR5AC2, TMEM68, EMCN, ARL6, NLGN4X, ZNF703, GPR161, CEACAM3, CAPG, TMEM54, PRSS37, ANO2, FAM135B, UNC5D, KLK6, BAMBI, FZD6, TRIM64, NPM2, ANGPT2, GUCY2F, C12orf56, ATPAF1, CAV1, TANK, SLAMF1, ANO1, ZNF140, RORA, BTG4, ZNF337, TMX3, TSC22D4, SATB1, TRPV6, CST2, AKR1C3, LUC7L, ZNF532, F13A1, EED, CANX, HLA-DRB5, SELENOI, SPEF1, ISOC2, TMEM89, TXNRD3, CHIT1, SSUH2, PHF8, CD6, ZBBX, CACNB3, ITIH4, CKAP2L, AQP4, MIEF2, TRAPPC14, MARK2, DLX4, PIK3CG, DNAJB11, UMODL1, MOBP, APC2, FMN1, PRKRA, INCENP, ZFAND6, ATP4B, MSH6, FAM107B, KLHL12, ZNF449, MPPED2, KRTAP20-3, COLGALT1, ODF2L, PAK5, ZNF589, ZNF446, RMND5A, ATOSB, GATAD2A, BMP15, PLEKHG2, CCDC178, ZNF233, KCNA3, DLGAP4, RO60, CDK15, NOD1, CSF1R, USP28, RABGEF1, LIG4, RASGEF1B, RPUSD1, ACMSD, SLC16A6, TBC1D14, NRTN, MTG2, TAOK3, MAT2B, SIT1, OR10A2, DDX4, PCDHGA2, PIGQ, FBLN1, USHBP1, CAPN6, ZNF626, PCDH1, BAK1, TBPL2, ASB8, FAM156B, C12orf76, ALLC, H3C13, LFNG, TP53BP1, NR4A1, H4C12, DDAH1, GBA1, GZMM, DGKI, EMID1, SSR4, ENO2, TGFBI, TMEM192, RPL36, COL5A2, HYAL1, SACK1F, ZIK1, GRIP1, GSN, ARHGAP6, SMAD7, EIF3D, PIGU, GOLGA6B, ABCB9
Column: 13058_2024_1860_MOESM1_ESM.xlsx-Table_S11-Unnamed_105

Genes (293): FAM156B, PLEKHG2, MAPRE3, MARK2, ZNF140, WDSUB1, CST2, RMI2, MSH6, ANGPT2, SIRT1, KCNA3, NOMO2, IL23R, TMEM54, SEC24D, VCF2, SLC26A8, COX7B2, ZNF589, H4C12, PLEKHB2, PTPRD, HYAL1, ABCA12, DGKI, AVEN, ODF2L, PHIP, PRKCZ, CAPG, FHL3, HSP90AB1, TAOK3, CNIH3, LUC7L, NECAB3, SP6, EMID1, ZFAND6, ZNF780B, EIF4E, RMND5A, ZNF337, GATAD2A, TREML1, H3C13, C1orf162, GOLGA6B, TBPL2, CD2, NLRP5, CHIT1, ZNF530, RO60, S100A7, RABGEF1, USP28, ZSWIM1, UBE2A, CBLB, ZNF626, STK25, ZNF446, MAP3K14, RORA, COX5A, MPPED2, MOBP, CACNB3, EMCN, FZD6, GUCY2F, COL1A2, PRKRA, LYLDT1, OR5AC2, CKAP2L, SPATA31F1, TXNRD3, TSC22D4, GALC, NLGN4X, BCO1, ZNF16, RGS22, DHX32, ZNF343, EED, NREP, ARL6, UNC13C, F13A1, GPBAR1, PCDHGA4, CNFN, PAK5, OR10A2, TGFBI, SACK1F, CAV1, GSN, PACSIN2, CSF1R, NOL3, INCENP, TMEM89, SH3KBP1, TMEM192, TRPV6, RABGAP1L, COL6A3, KRTAP20-3, MSC, PPP2R2C, TAAR1, ZIK1, SATB1, NECAP2, RRAS, MTFR2, CLEC16A, PCDH1, HIBCH, APP, C8A, FRMD4A, UMODL1, TMEM132A, HLA-DRB5, TSHZ2, TMEM68, ATPAF1, NR4A1, GPR161, CXCL14, FAM124B, PYURF, NOD1, ITIH4, POMGNT1, SIGLEC16, ZNF449, BRCA1, ISOC2, ATG12, FBLN1, SSR4, CAPN6, SYT7, ABCB9, CHMP7, ADAMTS4, KPRP, KLC2, ZBBX, NCBP1, BTG4, SAMD3, RAB1B, INSR, LIG4, CDK15, CD96, ZNF532, KLHL12, ARHGAP6, ITGB7, ZNF784, SPATA9, KCNH7, OXER1, CCNC, TTN, FAM107B, CHRDL1, PHF8, SSUH2, NALF2, DCAF8, DRD2, ZNF233, RPL36, SCARF1, COLGALT1, TRIM64, RBP7, SIT1, PDE8B, CD6, RAB24, CCR10, BMP15, PIK3CG, LFNG, CEACAM21, SMAD7, PNLDC1, CEACAM3, BAK1, GBA1, CYP1A1, BAMBI, HHLA2, HMX2, GAB2, DDAH1, ENO2, CDHR1, PTGS1, RGPD3, C12orf56, ALOX5AP, RBFOX1, MAT2B, CES5A, DDX4, PSMA2, ROBO1, TRAPPC14, C12orf76, RPL9, PIGQ, MTG2, DNAH11, ALLC, GOLM1, ANO2, TP53BP1, SNX16, TMX3, PRSS37, FAM135B, SNRNP35, SELENOI, AKR1C3, GZMM, PCDHGA2, NT5C2, SCARF2, NOPCHAP1, AQP4, ATOSB, RNF111, ATR, DIPK1A, MIEF2, KLK6, NRTN, SPEF1, FOXB2, CCDC178, COL5A2, MGST1, MKS1, PDGFA, DNAJB11, ATP4B, RGR, SLC16A6, RASGEF1B, DLX4, ASB8, WDR4, USHBP1, RPUSD1, OR56B4, EIF3D, COL4A6, TANK, DLGAP4, NPM2, FMN1, ANO1, TGS1, SLAMF1, PIGU, IL22RA1, TMEM51, ACMSD, CANX, BCOR, TOMM40L, UNC5D, PPFIA2, TBC1D14, HDX, APC2, TP53, OR8D4, GRIP1, ZNF703, PNN
Column: 13058_2024_1860_MOESM1_ESM.xlsx-Table_S11-Unnamed_106

Paper: PMC11225256
